Paper: PMC4867661
Gene lists read by software from the paper's tables and supplementary files (Rummagene). Names were converted to human gene symbols, whatever the organism studied; row order is not kept.

Column: CAM4-5-1629-s002.xls-up_Exp_vs_Ctrl-Unnamed_8
Caption: Table S2. Differentially expressed mRNAs in Exp G. (more than two‐fold; P < 0.05)  Click here for additional data file
Genes (480): ABCB11, ABCG1, ACOX2, ACOXL, ACTN2, ADAMTSL1, ADGRG2, AGXT2, AIFM3, ALDH1A2, ALX1, AMFR, AMT, ANKRD2, ANKRD20A1, ANKRD30B, ANKRD37, ANO7, ANOS1, AQP1, AREG, ARHGAP12, ARL14, ARSJ, ASB9, ASIC1, ATOH1, ATP2B2, ATP5MC2, ATP6V1G3, AXIN2, B3GALT1, B4GALNT2, BCAS1, BEND2, BEST2, BEX1, BEX2, BEX3, BIN1, BMP3, BMPR1B, BNIP1, BSX, C10orf67, C1QTNF6, CA1, CA4, CACNA1A, CACNA1G, CACNA2D2, CACNB2, CADM2, CADM3, CALML3, CALML6, CAPN9, CBFA2T2, CBS, CCDC102B, CCDC166, CCDC169, CCL16, CDH18, CEACAM16, CEACAM5, CEACAM7, CEP15, CFAP20DC, CFAP263, CFAP43, CFAP70, CFC1, CGB2, CGREF1, CHIA, CHTF18, CKB, CKM, CLCA1, CLCA2, CLCA4, CLDN8, CNGA1, CORO2B, CPA6, CPE, CRIPTO, CRYM, CSRNP3, CWH43, CXXC4, CXorf66, CYP11B1, CYP2B6, DAPL1, DAZ4, DDO, DDX31, DDX43, DEFA5, DEFA6, DEFB1, DEFB108B, DEFB110, DEFB112, DEFB114, DIPK1C, DKK4, DMKN, DNAAF11, DNAH14, DNAI4, DNAJC12, DNM3, DPP10, DPP6, DRC11, DSC3, DTNA, DYDC1, DYNLT2, EBLN1, ELAPOR2, ELAVL2, ENAH, EPHB1, EPHB3, EPPIN, EPS8L3, ERAP2, EREG, EYA1, EYA2, FABP4, FABP6, FAM177B, FAXC, FBXL2, FCGBP, FGFBP1, FHOD3, FLI1, FN3K, FOLH1, FOXN4, FRMD3, FRZB, FXYD3, FZD10, GABRB1, GABRD, GAGE1, GALNT8, GATA4, GCG, GDF10, GH1, GJB6, GLIS1, GLRA2, GNE, GNG4, GNGT1, GPR15LG, GPRIN2, GPT2, GRHL3, GRIN2B, GRM8, GSG1, GUCA1B, GUCA2A, GUCA2B, H3C8, HAMP, HDX, HEATR4, HHIP, HMGCS2, HOXB6, HSPB6, HTR4, HUNK, ID1, IFNA10, IFNA13, IGFBP2, IGFBPL1, IGSF1, IL1RAPL2, INSL5, IQCF6, ISM1, ITIH1, KANK1, KAT6B, KCNC3, KCNH2, KCNJ12, KCNJ6, KCNMA1, KEAP1, KIAA0319, KIAA0408, KLHL32, KLHL34, KLK12, KLK8, KRT23, KRT6B, KRT74, KRT79, KRTAP13-2, KRTAP20-1, KRTAP4-12, L1TD1, L3MBTL1, LAMA2, LCE1E, LGSN, LIG3, LMNTD1, LRMDA, LRRC55, LTBP1, LTF, LY6G6D, LYPD8, MADD, MAP7D2, MAP9, MAPRE3, MARK1, MAT1A, MCMDC2, MIA, MKX, MME, MMP7, MOB4, MOG, MPDZ, MPIG6B, MPPED2, MROH7, MS4A12, MT4, MUC12, MYBL1, MYBPHL, MYEF2, MYH15, MYLK, NAALADL2, NBL1, NCR3, NEB, NEU4, NEXN, NGEF, NKD1, NLRP14, NOG, NOX1, NR0B2, NR4A1, NRXN1, NRXN3, NTRK2, NUTM1, NXPE1, NXPE2, NXPE4, NYAP2, ODAPH, OGDHL, OLFM3, OR10A6, OR1D2, OR2J2, OR3A2, OR4A16, OR4C12, OR4F21, OR4F29, OR4M1, OR7G2, OTC, OXA1L, OXGR1, PADI2, PADI3, PAGE2B, PALM3, PARP16, PCARE, PCCA, PCDHA3, PCDHA4, PCLO, PCP4, PCSK1, PCSK2, PDE3A, PDE9A, PDK4, PELP1, PHACTR3, PHGDH, PHYHIPL, PIGR, PIN4, PITX2, PKD2, PLAC8, PLAG1, PLOD2, PLTP, PLXNA4, PMFBP1, PNLIPRP2, PNPLA4, POLR3A, POTEB, POTEG, POU4F1, PPP1R14D, PPP1R9A, PRAC1, PRB2, PRKAA2, PRKACB, PRKAG2, PRKG1, PRKN, PRM1, PRR20B, PRR9, PRSS23, PRXL2A, PSORS1C1, PTPN20, PTPRD, PTPRO, PTPRR, PXDNL, PYDC2, RALGPS1, RANBP3L, RAPSN, RASD1, RASL10B, RBFOX1, RBFOX2, RBP1, RBP2, REN, REP15, RETNLB, RHBDL2, RIMKLA, RNF186, ROBO2, RORC, RPA4, RPRML, RPS6KA6, RTP3, S100G, SATB2, SCAND3, SCD, SCEL, SCGB1C1, SCUBE1, SELENBP1, SEMA3C, SEMA5A, SERP2, SERPINA1, SHC1, SHISA6, SHROOM4, SLC12A3, SLC17A9, SLC22A2, SLC26A2, SLC26A3, SLC28A2, SLC30A10, SLC35G2, SLC39A2, SLC44A5, SLC4A1, SLC4A4, SLC4A5, SLC5A2, SLCO1A2, SLITRK6, SLURP1, SMOC2, SMPD1, SMPX, SNTN, SORBS1, SORBS2, SOSTDC1, SOWAHA, SOX2, SPAG1, SPAG11B, SPAG16, SPATA17, SPINK4, SPINK5, SRI, ST18, ST6GALNAC1, ST6GALNAC4, ST6GALNAC6, STX16, STX19, SULT1B1, SYNGR4, SYT1, SYT4, SYTL2, TAGAP, TAS2R10, TAS2R42, TBC1D17, TBC1D3B, TDRP, TEKT4, TFF3, TG, TGFBI, TLCD4, TMEM176A, TMEM254, TMEM8B, TMEM91, TMIGD1, TMIGD2, TNMD, TP53BP2, TPH1, TPH2, TRIM48, TRIM49B, TRIM51, TRPA1, TSKS, TSPAN14, TTC24, TYRP1, TYW1B, UBE2C, UGT2A3, VAV3, VDAC2, VIT, VLDLR, VSIG2, WFDC10B, WFDC2, WNK4, WNT11, ZBTB10, ZG16, ZMIZ1, ZNF233, ZNF334, ZNF358, ZNF391, ZNF705G, ZNF785, ZNF93, ZSCAN1

Column: CAM4-5-1629-s002.xls-down_Exp_vs_Ctrl-Unnamed_8
Caption: Table S2. Differentially expressed mRNAs in Exp G. (more than two‐fold; P < 0.05)  Click here for additional data file
Genes (893): ABCA1, ABCA12, ABCB10, ABCB6, ABCC9, ABCD2, ABRAXAS2, ACP5, ACSL4, ACSS1, ADAD1, ADAM8, ADAMTS9, ADCY1, ADGRF1, ADM5, AFAP1L1, AFF2, AGFG1, AGTRAP, AIM2, AJUBA, AKAP14, AKR1C2, AKR1C3, AKR1C4, ALCAM, ALDH1A1, ALKBH2, ALOX5AP, ALPL, AMBP, ANGPT2, ANP32E, ANPEP, ANTXR2, ANXA10, ANXA13, ANXA2, ANXA2R, AP1S3, APCS, APOBEC3D, APOBEC3G, APOBEC3H, APOC2, APOE, APOL1, APOL2, APOL3, APOL6, AQP5, AQP9, ARHGAP10, ARHGAP29, ARHGEF2, ARK2N, ARL4C, ASB4, ASPN, ASPRV1, ATL3, ATP5F1A, ATP6V0D2, ATXN3L, AVPR1A, B4GALT6, BACH2, BAG2, BANK1, BASP1, BATF, BCAT1, BCCIP, BCL2A1, BDNF, BIRC3, BLVRA, BMP6, BNIP3, BST2, BTK, BTLA, C11orf91, C18orf54, C3AR1, C4BPB, C5AR1, CACNA1G, CADM4, CAGE1, CALHM6, CALML5, CAMP, CARD11, CARD16, CASP1, CASP10, CASP12, CAV2, CBR3, CCDC152, CCDC68, CCDC73, CCDC87, CCL17, CCL18, CCL19, CCL3L1, CCL3L3, CCL4, CCL4L1, CCL7, CCL8, CCNYL1, CCR2, CD14, CD163, CD164, CD1E, CD2, CD22, CD226, CD248, CD27, CD274, CD38, CD3D, CD3G, CD40, CD53, CD55, CD69, CD7, CD79B, CD82, CD84, CD86, CD8B, CDR2L, CDYL2, CENPL, CEP170, CEP55, CERS3, CFAP61, CFB, CHAC1, CHAC2, CHGA, CHN1, CHRDL2, CHST11, CIDEB, CIDEC, CKAP2, CLC, CLDN22, CLEC12A, CLEC4A, CLEC4D, CLEC4E, CLEC6A, CLEC7A, CLP1, CLSPN, CMPK2, CMTM1, CMTR2, CNDP2, CNOT4, CNRIP1, COG6, COL6A1, COL6A3, CORIN, CORO1C, CORO6, COXFA4L2, CPA3, CR1L, CR2, CREM, CRTAM, CSF1, CSF2, CSF2RA, CSF3R, CSGALNACT1, CST7, CSTL1, CTDP1, CTLA4, CTSL, CXCL10, CXCL13, CXCL2, CXCL3, CXCL5, CXCL6, CXCL8, CXCR4, CYBB, CYLD, CYP2C18, CYP2C19, CYP2C9, CYRIA, CYTIP, CYTL1, DBP, DCDC2, DCK, DCLK3, DCLRE1C, DCN, DCUN1D3, DEGS1, DGKB, DGKH, DKK2, DLG4, DNAAF4, DNAJB9, DNAJC5B, DOCK1, DOK2, DPP4, DPYD, DRAM1, DSC2, DUSP4, DUSP5, EBF1, EEF1AKMT1, ELP2, EMC9, EME1, EN2, ENPEP, ENSA, ENTPD1, EPB41, EPSTI1, ESCO1, ESM1, EVI2B, F5, FAAP100, FAM124A, FAM43B, FAM53B, FAM81A, FAM8A1, FAP, FASTKD5, FBXW10B, FCER1A, FCGR1A, FCGR2A, FCGR2B, FCGR2C, FCGR3A, FCRL2, FCRL5, FDCSP, FFAR2, FGB, FGF2, FGF9, FGR, FLNC, FNDC8, FOXD1, FOXD4, FOXD4L1, FOXD4L3, FOXS1, FSCN1, FTCD, FTSJ3, FUOM, FYB1, FYB2, FYN, G0S2, GALNT13, GALNT18, GALNT5, GAPT, GAS1, GATM, GBA3, GBP1, GBP2, GBP4, GBP5, GBP7, GCH1, GCSAM, GCSAML, GDA, GFPT2, GIMAP4, GIMAP5, GJB5, GK, GLIPR2, GMFG, GNPDA2, GOLGA6D, GOLGA8A, GOLT1B, GPC3, GPR107, GPR141, GPR171, GPR174, GPR65, GPR68, GPR82, GRB10, GREM1, GRK3, GSDMB, GSKIP, GSTA1, GSTA2, GSTA3, GSTA5, GTF3A, GTSE1, GUCY1A1, GULP1, GZMA, GZMB, GZMH, GZMK, H1-2, H2AC17, H3C2, H3C6, HCAR2, HCAR3, HCK, HCLS1, HES5, HEY2, HFE, HIF1A, HLA-DOB, HLA-DRA, HMSD, HOMER3, HORMAD1, HPGDS, HPSE, HS3ST3B1, HSBP1L1, HSD17B1, HSPA1B, HSPA4L, HSPA6, HTR1D, HTRA4, HVCN1, HYCC1, HYLS1, IBSP, ICAM1, IDH1, IDI1, IDO1, IFI16, IFI35, IFI6, IFIT1, IFIT2, IFIT5, IFNAR2, IFNE, IFNG, IFNGR1, IFNGR2, IGF2BP3, IGFBP1, IGFBP6, IGFL2, IGSF6, IKBIP, IKZF1, IKZF3, IL15, IL18R1, IL1B, IL1RN, IL21R, IL22RA2, IL24, IL5, INA, INHBA, INPP1, INSL4, INSM1, INTS6, IQCK, IRAG2, IRAK3, IRF1, IRF9, IRX2, ISG15, ITGA4, ITGA5, ITGAE, ITGAL, ITGAX, ITGB7, JAKMIP1, JAKMIP2, KCNA3, KCND1, KCNJ15, KCNJ3, KCNK2, KCNN2, KCNRG, KCNS3, KCP, KDELR3, KDSR, KIAA0040, KIAA0319, KIF1B, KIFC1, KITLG, KIZ, KLF12, KLHDC7B, KLHL7, KLRC3, KLRC4, KLRK1, KMO, KRT7, KRT84, KRTAP19-5, KRTCAP3, KYNU, LAG3, LAIR2, LAMP3, LAT, LCE1B, LCN2, LCP1, LILRB1, LILRB2, LILRB3, LIPN, LMNA, LMO4, LOC389831, LPCAT1, LRCH1, LRRC40, LRRK2, LRRN1, LSP1, LST1, LTB, LY96, LYG1, LYN, LYZ, MAGEA2B, MAGEA4, MAGEA9, MAGEB2, MALT1, MAP3K8, MAPK1, MAPT, MAST4, MBD1, MBNL3, MBP, MCEMP1, MCFD2, MCM10, MCM8, MCUR1, MEF2C, MEFV, MEGF6, MEIS2, MEX3B, MGAM, MGAT4A, MINDY3, MITF, MKI67, MMP1, MMP10, MMP12, MMP14, MMP20, MMP25, MMP3, MMP8, MMP9, MNDA, MOCOS, MORC4, MPC1L, MPZL1, MREG, MRO, MRPL44, MRPS10, MS4A1, MS4A4A, MSANTD3, MSH4, MSR1, MST1, MT1X, MTMR6, MUC17, MX1, MYO1B, MYO1F, MYO3A, N4BP2L1, NAA30, NABP1, NAIP, NANP, NASP, NAT1, NAT8, NCBP2, NCF1, NCF2, NDUFAF7, NECTIN3, NEK3, NES, NETO2, NFKBIE, NHLRC1, NINL, NKG7, NLRC4, NLRP1, NLRP3, NLRP7, NMI, NMU, NMUR2, NNMT, NOP56, NOX4, NPFFR1, NPL, NPSR1, NQO2, NR3C1, NRIP3, NRN1, NRP1, NRP2, NUS1, NXF3, NXPE3, OAS2, OAZ2, OBP2A, OBP2B, ODAM, OGFRL1, OLAH, OLFM1, OLR1, OR2B6, OR2M7, OR5AK2, OR7D2, OSM, OSMR, OSR2, OTOF, PACSIN3, PAFAH1B2, PANK2, PAPOLG, PARP15, PARP2, PARP9, PARVG, PAX6, PCDH7, PCOLCE2, PDCL2, PDE4B, PDPN, PDS5B, PER3, PHACTR1, PI15, PI3, PIK3AP1, PILRA, PKIB, PLA2G4A, PLA2R1, PLAAT3, PLAAT4, PLAUR, PLEK, PLEKHO1, PLEKHS1, PLK2, PLXNC1, PMAIP1, PML, PODXL, POGLUT2, POLH, POLR3G, POSTN, PPBP, PPM1M, PPP1R21, PPP1R37, PPP2R1B, PPP2R2B, PPP2R2C, PRDM8, PRG2, PRKAR2B, PRMT9, PROK2, PROM1, PRRX1, PSAPL1, PSMB5, PSMB9, PTGER3, PTHLH, PTPN13, PTPRC, PTPRCAP, PTPRR, PTPRU, PTX3, PYHIN1, QKI, QRFPR, RAB27A, RAB27B, RAD9B, RAPH1, RARRES1, RASGRP1, RASGRP2, RASGRP3, RASSF5, RBFA, RCBTB1, RDH10, RECQL, RFC3, RGS13, RGS2, RHEX, RHOD, RHOF, RHOH, RIGI, RILPL2, RIMBP2, RIMBP3C, RMC1, RNASE2, RNF149, RNF187, RNF212, RNF24, RNF32, RNFT2, RPS6KA5, RPTN, RSPH1, RSPO3, RTTN, S100A12, S100A14, S100A8, S100A9, S100B, S1PR4, SAA1, SAA2, SAA4, SAC3D1, SACK1B, SACS, SAMD9L, SAMSN1, SATB1, SCML1, SCPEP1, SDC2, SDS, SEC22B, SEC22C, SELL, SEMG1, SEMG2, SERPINB1, SERPINB3, SERPINB4, SERPINB5, SERPINB8, SERPINB9, SESTD1, SETDB2, SFR1, SFTA2, SGPP2, SH2D1A, SH2D1B, SHCBP1, SHOC1, SIGLEC9, SIKE1, SIRPB2, SLAMF1, SLC15A1, SLC15A3, SLC15A4, SLC16A10, SLC17A5, SLC18B1, SLC1A3, SLC28A3, SLC2A3, SLC38A11, SLC39A6, SLC43A3, SLC66A2, SLC6A14, SLC7A7, SLC9B2, SLCO1B1, SLFN12L, SLN, SLPI, SMARCA1, SNCA, SNRNP40, SNX10, SOCS2, SOD2, SORCS1, SP110, SP140, SPDYA, SPI1, SPOPL, SPP1, SPRY4, SPTLC3, SRGN, SSR1, ST8SIA4, STAC, STAG3, STARD13, STAT1, STEAP4, STK31, STOM, STOML3, STRIP2, STX2, SUCNR1, SUPT20H, SYCE2, TANK, TAP2, TASL, TBC1D8, TCP11, TDO2, TDRD5, TERB1, TFAP2A, TFEC, TFPI, TFPI2, THEMIS, THSD1, TIGIT, TIMP1, TLR1, TLR10, TLR2, TM4SF19, TM4SF20, TM4SF4, TM6SF1, TMC5, TMED7-TICAM2, TMEM154, TMEM171, TMEM184C, TMEM229A, TMEM239, TMEM64, TMEM71, TMPRSS3, TMX3, TMX4, TNC, TNFAIP6, TNFRSF10A, TNFRSF14, TNFRSF6B, TNFSF13B, TNFSF15, TNNI3, TNNT1, TRAF3IP3, TREM1, TREML2, TRIB2, TRIM21, TRIM22, TRIM36, TRIM7, TRIM72, TRMT10A, TRMT6, TRPC4, TRPC6, TXK, TYMS, TYROBP, UBASH3B, UBD, UBE2L6, UBXN8, UCK2, UGT1A6, UGT2B15, UGT2B17, UHMK1, ULBP2, UPP1, USP18, USP33, VAX2, VMO1, VNN2, VPS52, VSIG10L, WDR47, WIPF3, WTAP, XAF1, XKR9, ZBTB32, ZC3HAV1, ZIC5, ZNF200, ZNF280A, ZNF300, ZNF304, ZNF329, ZNF416, ZNF417, ZNF438, ZNF534, ZNF556, ZNF568, ZNF596, ZNF625, ZNF677, ZNF816, ZSCAN30

Column: CAM4-5-1629-s001.xls-up_Exp_vs_Ctrl-Unnamed_19
Caption: Table S1. Differentially expressed lncRNAs in Exp G. (more than two‐fold; P < 0.05)  Click here for additional data file
Genes (293): ABCG1, ACER3, ACOT11, ACSM3, ACTN1, ADAD2, ADAMTS17, ADK, AGPS, ALDH1A3, ANK2, ANO4, AOAH, APBA1, AREG, ARHGAP26, ASMT, ATE1, ATP2B2, ATP6V0E2, BABAM2, BACE2, BARX1, BCAR3, BDNF, BMPR1B, BNIP3L, BRINP3, BRWD1, C1orf174, CA7, CACNA1C, CASTOR2, CBLL2, CCDC18, CCDC91, CCND2, CCT4, CDH13, CDKN2B, CEP41, CFAP65, CHRM3, CHRNA7, CIBAR1, CLCA4, CLSTN2, CMSS1, COG7, CP, CPVL, CRLF3, CRPPA, CYP11A1, CYP19A1, DDX11, DDX53, DIO3, DLG5, DMP1, DMXL2, DNMBP, DPP10, DR1, DSG1, DSG4, DYNLRB2, E2F5, EDC4, EGFLAM, EIF3J, EIF4B, ELN, EPCAM, EPGN, EXTL3, FAM151A, FAM174A, FAM174B, FAM181A, FAM221B, FEM1B, FGFR1, FILIP1L, FMC1-LUC7L2, FOXC2, FOXG1, FRMD3, GALNT7, GALNT9, GAREM1, GAS6, GCSAM, GCSAML, GJA9, GLDC, GNGT1, GOSR2, GRM3, GRPR, GSPT1, H3C8, HAS2, HEATR5A, HEBP1, HECW1, HEXIM1, HHIP, HIVEP2, HNF1A, HOXA11, HOXA13, HOXA3, HOXA5, HOXA6, HOXA7, HOXB3, HOXB4, HOXB5, HOXB6, HPS3, HSPA12A, HTR2A, HYDIN, ID2, IGFBP7, INTS3, IPO7, ITPR3, KAT6B, KCNC2, KCNMA1, KCNMB2, KCNQ5, KIF27, KLHL42, KNCN, LDHB, LECT2, LNPEP, LRCOL1, LRMDA, LRP1, LSG1, LUC7L2, MAP7, MARCHF10, MAZ, MBP, MCMDC2, MCPH1, METTL14, MIB1, MKNK1, MMP20, MOB3B, MSTO1, MTCL1, MTHFD2L, MTUS1, MYCBP, MYLK, MYO3B, NAALADL2, NCOR2, NDST1, NECTIN1, NFASC, NFATC3, NKAIN3, NPEPPS, NPY2R, NRG3, NRN1L, NTN4, OR2G2, OR2G3, OSBPL10, OTP, PAX8, PCMTD1, PDE2A, PDK4, PEBP4, PELP1, PER3, PFN2, PHKA2, PI4K2B, PIEZO2, PLCE1, PLXDC2, PLXNC1, POT1, POU5F1B, POU6F2, PPFIA2, PRH1, PRH2, PRKCA, PRKG1, PRR4, PRSS23, PSMD7, PTPRD, PTPRG, RAB2A, RAB40A, RAB6C, RAD51, RBFOX1, RCAN3, REP15, RGL4, RNF112, RNF138, RNF144A, RNF186, RPL34, RPL38, RPRM, RUNX1, SATB2, SCOC, SEMA5A, SENP5, SHC3, SLC14A2, SLC24A5, SLC2A1, SLC30A4, SLC4A3, SLC6A17, SLC9A9, SLIT3, SMPX, SNCAIP, SNED1, SOX2, SOX9, SPAG16, SRRM4, ST3GAL5, ST6GAL2, STAU2, TACR3, TAOK1, TAS2R13, TAS2R14, TAS2R19, TAS2R20, TAS2R30, TAS2R31, TAS2R43, TAS2R46, TAS2R50, TBCA, TEAD1, TFPI2, THOC3, THRB, THSD4, THY1, TLCD4, TLCD4-RWDD3, TM4SF19, TMEM123, TMEM254, TMEM44, TMPRSS11F, TNS2, TOX, TP53TG3C, TPM1, TRHDE, TRIL, TRIM16, TSHZ2, TTC21B, UBE2E2, UQCC2, VPS26C, WASF2, WDR7, WIPF1, WT1, XKR6, ZMIZ1, ZNF19, ZNF23, ZNF84, ZNRF3, ZRANB1

Column: CAM4-5-1629-s001.xls-down_Exp_vs_Ctrl-Unnamed_19
Caption: Table S1. Differentially expressed lncRNAs in Exp G. (more than two‐fold; P < 0.05)  Click here for additional data file
Genes (234): ABCA3, ACBD3, ADAM28, ADAMDEC1, AGAP2, AKT3, ALKAL2, ANKRD11, ANKRD44, APOBEC3G, APOL3, AQP2, AQP5, ARHGAP45, ARHGEF26, ARHGEF33, ARHGEF4, ASB3, ASRGL1, ASTN2, ATOSA, ATP13A3, ATP6V0D2, BCAT1, BCL6, BTNL2, C16orf46, C3orf80, CALCRL, CAPRIN2, CCDC102B, CCDC13, CCL3, CD27, CD44, CDKN2B, CFAP58, CFAP61, CHRNB4, CKMT2, CLDN14, COCH, COL6A2, CPT1B, CSF1R, CSF2RA, CYFIP2, CYP3A5, DEMA1, DEPDC1, DEXI, DLGAP1, DSG2, ECE1, EDRF1, ENTPD1, EPB41L5, EPHA1, ETV7, FAM168A, FARP1, FBXL13, FBXO24, FCGR1A, FCGR2C, FCRL3, FEZF1, FRMD6, FSIP2, GAB2, GABPB1, GALNT18, GALNT9, GASK1B, GBP5, GCLC, GLYATL1, GNAS, GNG2, GNPDA2, GOLGA8A, GPR75-ASB3, GREM1, GYPA, GYPB, H2BC18, HAUS1, HEBP1, HMBOX1, HMGA2, HOXC10, HS3ST3B1, HSFY1, HSFY2, HTR2B, IDO1, IFNAR2, IFNE, IKZF3, IRAG2, IRF4, IRX4, ITGAL, ITPR1, KCNJ15, KCNK12, KIF20B, KLRD1, LIMD2, LIMS3, LMCD1, LY6K, LYN, LYZ, MALRD1, MAP3K4, MAP7, MAPKBP1, MBP, MCMDC2, MDGA1, MEF2C, MINDY2, MKLN1, MRPL23, MTUS2, MYH11, MYH13, MYO16, MYO1G, MYOT, NAB1, NABP1, NALF1, NEK6, NEMP2, NPPA, NPSR1, NSD3, P2RX7, PALM2AKAP2, PAX5, PCBP1, PCED1B, PCOLCE, PDGFRB, PELO, PEX7, PITRM1, PLCXD1, POLR2E, POPDC3, POU2F2, PPFIBP1, PPP1R14B, PPP1R21, PRKCQ, PSMA3, PSMD1, PSMD6, PTPRB, PTPRE, PXT1, RAB27B, RAB37, RASGRF2, RBM38, RGMB, RHOBTB2, RNF144A, RNF8, ROBO4, RTCA, RUNX2, RUVBL1, SASH3, SATB1, SELL, SLC12A5, SLC15A3, SLC25A18, SLC7A11, SLCO5A1, SORD, SPOCK2, SPOPL, SRGAP1, SRGN, SSBP1, SSTR5, ST8SIA6, STEAP1B, SUGCT, SUN2, SVIL, SYT10, TAS2R41, TAS2R60, TBC1D3C, TBC1D3H, TCF20, TFPI, THBD, TMEM132A, TMEM161B, TMSB15B, TNFRSF10A, TPT1, TRIM36, TRNAU1AP, TRPV2, TTC23, TTN, TXLNB, UBAC2, USP17L3, USP17L8, USP30, UTY, VEPH1, VIM, VNN2, WDR11, XAF1, ZBTB37, ZBTB46, ZC3H12A, ZEB2, ZFY, ZNF232, ZNF275, ZNF407, ZNF516, ZNF80
